Paper: PMC6829949
Gene lists read by software from the paper's tables and supplementary files (Rummagene). Names were converted to human gene symbols, whatever the organism studied; row order is not kept.

Column: 12931_2019_Article_1215.nxml--Gene_symbol; 12931_2019_Article_1215.nxml--Gene; 12931_2019_1215_MOESM1_ESM.docx-0-Gene
Caption: 2 differentially methylated CpG sites of each tested gene were also shown in Table **4**  The top 2 differentially methylated CpG sites associated with COPDp-valueAREGATG3FOXO3E2F1HDAC1NUF2MMP2TGFB1TP53
Genes (9): AREG ATG3 E2F1 FOXO3 HDAC1 MMP2 NUF2 TGFB1 TP53
